Paper: PMC11657561 (part 1 of 2)
Gene lists read by software from the paper's tables and supplementary files (Rummagene). Names were converted to human gene symbols, whatever the organism studied; row order is not kept.

Column: 12885_2024_13239_MOESM5_ESM.xlsx-Table_S3A-Unnamed_7
Genes (313): AADAT, ABCD4, ACACA, ACE2, ACLY, ACTN3, ACTN4, ADAMTS18, ADAMTS3, ADAMTS9, ADAMTSL3, ADAMTSL4, ADCY10, ADGRB2, ADGRG6, ADGRL3, ADORA3, AKR1A1, ALG8, ANKHD1, ANKRD17, ANKS1A, APOB, ARHGAP26, ARHGEF12, ASPM, ATP6V1C2, ATR, BAG6, BDH1, BICRA, BRAF, C1S, C2CD5, C5, CACNA1H, CADM1, CAGE1, CAMSAP2, CCDC190, CCDC93, CD3E, CDH26, CDK12, CEP97, CERS6, CFAP70, CFP, CHD8, CHN2, CLIP1, CNOT1, CNOT6, CNTNAP2, COBLL1, CPAP, CRB2, CREBBP, CSNK2B, CSPG5, DCBLD2, DENND6A, DEPDC5, DHX8, DICER1, DLG5, DMD, DNAH10, DNAH17, DNMBP, DNMT3A, DSC3, DTHD1, DYNC1H1, DYNC2H1, EBF2, EIF2A, EIF4G1, ELMOD3, EMC1, EPC1, ERC1, ERCC6L2, EXD2, FAM131B, FAM168B, FANCD2, FBLN1, FBXO30, FBXO33, FBXO43, FGL2, FLNB, FNBP1L, FRMD6, FRMD8, FRY, FUS, GALNT10, GARRE1, GATAD2A, GBF1, GMNC, GNAI2, GOLGA2, GPD2, GSK3B, GSTCD, HCFC1R1, HECTD3, HKDC1, HMCN2, HSPA9, IKBKB, IL10RA, IL11, IL12RB1, IL1R1, INSR, IRAK3, ITCH, ITPK1, KANSL3, KBTBD12, KCNB2, KCNMB1, KCNQ4, KCTD8, KDM1B, KIAA0753, KIF15, KIF5C, KLHL2, KMT2D, KRT28, KRT34, KSR2, LASP1, LGR5, LIG1, LIPC, LRCH3, LRRC71, LRTM3, LSG1, LYST, MAP3K1, MAP4K4, MAPK3, MCF2L, MDN1, MEAF6, MED13L, MKLN1, MLXIPL, MMP12, MMS19, MRPL18, MRPL9, MSL3, MTCH1, MTHFD1L, MTIF2, MYH14, MYH2, MYO19, MYO3A, MYOF, MYRFL, NBEAL1, NDUFS2, NECAB2, NECAB3, NEK10, NEO1, NFATC3, NIFK, NLRP8, NOTCH2, NRDE2, NRXN3, NSD3, NUCB1, NUDT17, NUP98, OGN, OPA1, OR2T6, OR4S2, OR51E1, OR9G4, OSBPL6, PABIR2, PAXIP1, PCDH12, PDCD11, PDE6B, PDE8B, PHC3, PITPNB, PIWIL1, PKHD1, PLA2G4A, PLA2R1, PLD5, PMPCA, POLE, PPM1A, PPM1L, PRPF38B, PSIP1, PSMD3, PUM1, PUM3, PUS3, RAB44, RB1CC1, RBFOX1, RBL2, RBM26, RHOBTB2, RHOT1, RING1, RLIM, RNF175, RORC, RP1, RPAP3, RUFY2, RYR1, SASH1, SCAMP5, SCARB2, SCN4A, SCP2, SCUBE3, SCYL1, SEL1L3, SEMA4G, SEPTIN2, SGCZ, SHANK3, SLC22A2, SLC25A26, SLC27A5, SLC2A11, SLC30A10, SLC35F3, SLC44A1, SLC71A1, SLC9A8, SMC5, SOAT2, SOCS6, SORL1, SRRM2, SSH2, STAB2, STXBP1, SULT1A1, SUPT20H, SVIL, SYNE2, TAB2, TBK1, TDRD9, TENT5D, TFE3, THSD7A, TLR2, TMEM156, TMEM47, TMEM63A, TNFSF11, TNRC6A, TNRC6C, TNS4, TOM1L2, TRIM22, TRIM46, TRIM66, TRIM71, TRIP10, TRMT112, TRMT44, TSGA10IP, TTN, UBAP2, UBR4, UNC80, USP24, USP39, USP48, VN1R4, VPS13D, VPS25, VWA8, WBP1, WDR12, WSB2, XIRP2, XPNPEP1, YARS2, YOD1, ZNF106, ZNF16, ZNF184, ZNF227, ZNF292, ZNF510, ZNF75D, ZNFX1, ZRSR2

Column: 12885_2024_13239_MOESM5_ESM.xlsx-Table_S3B-Unnamed_7
Genes (1684): AAK1, ABCA4, ABCA6, ABCC1, ABCC5, ABCC6, ABCC8, ABCC9, ABCG1, ABHD12, ABHD4, ABI2, ABRAXAS1, ABRAXAS2, ABTB3, ACAA1, ACACA, ACAD8, ACAN, ACAT2, ACE, ACKR2, ACP2, ACSL5, ACTB, ACTN2, ACTN3, ACVRL1, ADA2, ADAM17, ADAM23, ADAM28, ADAMTS12, ADAMTS17, ADCY1, ADCY3, ADD3, ADGRE1, ADGRF5, ADGRG4, ADGRG5, ADGRL3, ADGRV1, ADRM1, AFAP1, AFDN, AFF1, AGFG1, AGO1, AGO4, AGPS, AGTR1, AHCTF1, AK5, AKAP11, AKAP12, AKAP14, AKAP5, AKNA, AKR7A2, ALDH18A1, ALDH3A2, ALPK3, ALS2, AMIGO1, AMMECR1, AMMECR1L, AMN1, AMOT, AMOTL1, ANGPTL3, ANGPTL5, ANGPTL7, ANK1, ANK2, ANKHD1, ANKRD11, ANKRD13D, ANKRD17, ANKRD24, ANKRD29, ANKRD53, ANKRD6, ANKRD66, ANKS3, ANO10, ANXA8L1, AOC1, AOC2, AP1M1, AP2A1, APBB1, APBB2, APEX2, APOB, APOBR, APOM, AQP1, AQP9, AR, ARAP3, ARFGAP2, ARHGAP1, ARHGAP19, ARHGAP21, ARHGAP31, ARHGAP6, ARHGAP9, ARHGDIB, ARHGEF11, ARHGEF38, ARHGEF7, ARID2, ARL13B, ARMC1, ARMC5, ARMC8, ARMCX5, ARMH1, ARMH3, ARNT2, ASB4, ASCC3, ASH1L, ASIC3, ASTL, ATG14, ATG5, ATIC, ATM, ATP12A, ATP13A3, ATP1A3, ATP2B1, ATP4B, AURKA, AVIL, AVPR1A, AXL, B3GNT5, B3GNT8, BAAT, BAG5, BAG6, BAIAP2L1, BAIAP3, BBX, BCAN, BCAT2, BCL10, BCL7B, BCLAF3, BHLHE40, BICC1, BIRC6, BLTP1, BLTP2, BLTP3B, BMPR2, BMS1, BOD1, BRCA1, BRINP2, BRIP1, BTAF1, BTBD7, BUB1, BUB1B, BUD13, C1QTNF7, C2, C2CD2L, C5AR1, C9, CA4, CABCOCO1, CABIN1, CACNA1E, CACNA1F, CACNA1S, CAMSAP1, CAMSAP2, CAMSAP3, CAP2, CAPN11, CAPN5, CARD11, CARMIL3, CARNS1, CASK, CASP2, CASZ1, CATSPER1, CATSPERD, CATSPERG, CBL, CBLB, CC2D1A, CCDC117, CCDC14, CCDC15, CCDC180, CCDC27, CCDC30, CCDC33, CCDC60, CCDC92, CCL3, CCNF, CCNL2, CCR10, CCSER1, CCT5, CD22, CD320, CD4, CD55, CD6, CDC42BPA, CDC45, CDC6, CDCP1, CDH15, CDH17, CDH23, CDH9, CDHR2, CDK13, CDK17, CDK20, CDK5RAP3, CDK6, CDKAL1, CDKN2D, CDR2, CDT1, CEACAM19, CELSR2, CEMIP, CEMIP2, CENPB, CENPE, CENPI, CENPT, CEP104, CEP164, CEP170, CEP192, CEP290, CEP350, CEP76, CEP83, CEP85, CEP97, CER1, CES2, CFAP161, CFAP44, CFAP47, CFAP54, CFAP57, CFAP61, CFAP74, CFAP92, CFAP99, CGN, CHAC1, CHD3, CHD8, CHGB, CHMP7, CHN2, CHRM4, CHRNA6, CHRNB3, CHST15, CKAP2L, CLCN4, CLDN17, CLDN20, CLDN25, CLDN6, CLEC12B, CLK4, CLMP, CLVS1, CMPK2, CMYA5, CNBD1, CNBD2, CNN1, CNOT10, CNOT12, CNTNAP2, CNTRL, COG1, COG4, COG5, COG6, COG8, COL12A1, COL16A1, COL22A1, COL2A1, COL4A3, COL5A3, COLEC10, COMMD2, CORO1A, CORO1B, CORO2A, CP, CPA4, CPA5, CPEB3, CPLANE1, CPN2, CPNE8, CPPED1, CRAMP1, CREB3, CREB3L3, CREB5, CRIM1, CRISP2, CRYBG1, CSF3, CSGALNACT2, CSMD1, CSNK1E, CSPG5, CSPP1, CSTA, CTC1, CTNND1, CTSB, CTSF, CUBN, CUEDC2, CUL4B, CYB561, CYB5R3, CYBB, CYBRD1, CYP21A2, CYP2E1, CYP3A4, CYP4B1, DAGLA, DAGLB, DBT, DBX1, DCAF1, DCBLD2, DCHS2, DCLK3, DCP1A, DCP1B, DCTN4, DCUN1D2, DCUN1D4, DDR1, DDR2, DDX10, DDX19A, DDX20, DDX23, DDX24, DDX31, DENND10, DENND1B, DENND2B, DENND4C, DEPDC5, DEUP1, DGAT1, DHTKD1, DHX15, DHX16, DHX57, DHX8, DICER1, DIP2C, DIRAS2, DIS3L, DLEC1, DLK2, DMAC2, DMAP1, DMD, DMXL1, DNAAF11, DNAAF5, DNAH1, DNAH12, DNAH14, DNAH17, DNAH2, DNAH3, DNAH5, DNAH6, DNAH8, DNAJB12, DNAJB14, DNAJB2, DNAJC13, DNAJC17, DNHD1, DNM1, DNM1L, DNMBP, DNMT3A, DNMT3B, DOCK2, DOCK3, DOCK5, DOCK6, DOP1B, DPP10, DPP9, DPYSL3, DRC11, DRC11L, DRC4, DRG1, DSC3, DSP, DST, DTHD1, DTX2, DUOX2, DUSP6, DUSP7, DYRK1A, DYRK1B, DYTN, E2F7, EBF3, ECE1, ECM2, ECPAS, ECSCR, EEA1, EFCAB6, EFCAB8, EFR3B, EGF, EHD1, EID3, EIF4B, EIF4G3, ELAVL3, ELF2, ELN, ELP1, ELP3, EML6, ENO3, EP400, EPB41L4B, EPHA1, EPHA5, EPHA6, EPHB4, EPS15, EPS8, EPS8L1, EPSTI1, ERBB2, ERCC6, ERLEC1, ERMAP, ERRFI1, ESF1, ESS2, ETV7, EVA1C, EVC, EVI2B, EVL, EXOSC3, EXPH5, EXT1, EYA4, EYS, FAAH, FABP1, FAIM, FAM111B, FAM120A, FAM135A, FAM193A, FAM193B, FAM234B, FANK1, FAS, FASTKD5, FAT1, FAT2, FAT3, FAT4, FBLN1, FBLN5, FBN1, FBXL2, FBXL6, FBXO31, FBXO34, FBXO38, FBXO40, FBXW8, FCHSD1, FECH, FER1L6, FERMT2, FGB, FGD4, FGF12, FGF13, FGGY, FHDC1, FHL1, FIBCD1, FITM1, FKBP10, FLNC, FLT1, FLT3LG, FLVCR2, FMN1, FMR1, FMR1NB, FN1, FNDC3B, FOSB, FOSL2, FOXF2, FOXN1, FOXP1, FOXRED2, FRAS1, FRG1, FRMD4A, FRMD7, FRMD8, FRMPD1, FRMPD3, FRS3, FRY, FSD1L, FSIP2, FTSJ1, FUBP1, FUS, FZD3, FZD6, GABBR2, GABRQ, GALNS, GALNT13, GALNT5, GALNT7, GALNTL5, GARIN5B, GARRE1, GART, GAS2L2, GATAD2A, GATAD2B, GATB, GCC2, GCLC, GCNA, GDAP1, GDPD2, GEMIN5, GFOD2, GFY, GGA1, GGA3, GHDC, GIT1, GJA9, GLG1, GLS2, GLYATL3, GLYCTK, GNA12, GOLGA4, GP6, GPATCH8, GPCPD1, GPR137, GPR157, GPR171, GPR176, GPR6, GPRASP1, GPRC5C, GPRC5D, GRAMD1B, GRAP2, GREB1, GRHL2, GRIK1, GRIP2, GRM2, GRM4, GRM7, GRN, GSAP, GSPT2, GSTT2B, GTF2I, GTF2IRD1, GUCY2D, HACL2, HADH, HADHB, HCAR1, HCFC1, HCFC1R1, HCK, HDAC11, HDAC6, HDHD5, HEBP1, HECW2, HELZ, HEPHL1, HERC1, HERC2, HFM1, HHAT, HIPK1, HIPK3, HIVEP2, HIVEP3, HMCN1, HMCN2, HMGCR, HMGN4, HMMR, HNRNPM, HOXA10, HOXA7, HOXC4, HPS3, HR, HSD17B3, HSPG2, HTRA1, HTRA2, HUWE1, HYCC1, HYDIN, HYOU1, IDH3A, IDO2, IFNGR2, IFT20, IFT88, IGF1, IGF1R, IGF2BP1, IGF2R, IGFBP6, IGFN1, IKBIP, IKBKB, IKBKE, IKZF3, IKZF5, IL16, IL17A, IL21, IL27, IL2RG, ILDR2, IMMT, IMPA1, IMPDH2, IMPG1, IMPG2, INA, ING4, INPPL1, INSYN2B, INTS1, INTS7, IPO7, IPPK, IQCF3, IQCH, IQCM, IQGAP2, IRF7, ITGA10, ITGA2B, ITGA3, ITGA8, ITGAD, ITGAL, ITGAM, ITGAX, ITGB7, ITGBL1, ITIH2, ITIH3, ITPR1, ITPR2, ITPR3, ITPRID2, JAK1, JAK3, JRK, KAT2B, KAT5, KAT6A, KAT6B, KAT7, KATNAL1, KATNAL2, KBTBD12, KCNA1, KCNA4, KCNB2, KCNH3, KCNH4, KCNH6, KCNIP1, KCNK9, KCNV1, KCP, KCTD19, KDM4B, KDM6B, KDR, KHDC3L, KHSRP, KIAA0319, KIAA0408, KIAA1143, KIAA1671, KIF13A, KIF21B, KIF3B, KIF5A, KLB, KLF8, KLHDC2, KLHDC8A, KLHL1, KLHL42, KLKB1, KLRG2, KMT2A, KPNA3, KRT1, KRT15, KRT31, KRT75, KRT77, KRTAP3-1, LAMA1, LAMA3, LAMB1, LAMB2, LAMB4, LAMC1, LAPTM4A, LARGE1, LCLAT1, LCN12, LDB2, LDB3, LDHA, LEF1, LELP1, LEP, LIG1, LIMK1, LIN28B, LIN9, LINS1, LIPM, LMOD2, LNX2, LONRF3, LOXL3, LPGAT1, LRIG2, LRP2, LRP6, LRRC41, LRRC7, LRRC71, LRRC8A, LRRK2, LRSAM1, LRTM1, LRTM3, LSM1, LSM14A, LTBP1, LTN1, LUZP1, LYST, LZTS2, MACF1, MADD, MAGI2, MALT1, MAMDC2, MAML2, MAMSTR, MAN2A1, MAN2B2, MAN2C1, MANEAL, MAOA, MAP2K2, MAP3K5, MAP4K2, MAP7D1, MAPK8IP3, MAPKAPK5, MAPKBP1, MARCHF10, MAST1, MAU2, MAVS, MAX, MBD2, MBD5, MBTPS1, MC5R, MCRIP2, MDN1, MED10, MED12, MED12L, MED16, MED20, MEF2A, MEGF6, MEGF8, MEIS3, METTL18, MGA, MGAM2, MICU2, MINAR2, MINDY2, MKI67, MKNK1, MLH1, MLLT6, MMP11, MOB3C, MORC1, MORC2, MOSPD2, MPDZ, MPHOSPH10, MPL, MPO, MPRIP, MRGPRX2, MROH2A, MRPL10, MRPL3, MRPS18A, MS4A2, MSH5, MSL2, MST1, MTF1, MTFR2, MTHFD1, MTHFR, MTIF2, MTMR7, MTOR, MTRR, MTSS1, MUC16, MUC19, MUC2, MUC4, MUC5AC, MUC5B, MUC7, MUCL3, MUTYH, MVK, MYB, MYBBP1A, MYBPC1, MYC, MYH10, MYH11, MYH3, MYLK, MYO10, MYO16, MYO19, MYO1C, MYO3B, MYO7B, MYO9A, MYO9B, MYOF, MYOM1, MYOM3, MZF1, NAA80, NAB2, NABP1, NAF1, NALCN, NAT9, NAV2, NBAS, NBEAL1, NCDN, NCEH1, NCKAP1, NCOA2, NCOA4, NCOR1, NDST3, NDUFB1, NDUFV1, NEB, NECTIN3, NEDD4L, NEFM, NEIL2, NELFCD, NEO1, NEURL4, NFAT5, NFE2, NFE2L1, NFIB, NFKB1, NFKB2, NFXL1, NHS, NHSL2, NICN1, NID1, NIF3L1, NIN, NKTR, NLGN1, NLRC5, NLRP5, NLRP8, NLRP9, NMNAT3, NMS, NOC2L, NOL10, NOL6, NOL8, NONO, NOS2, NOS3, NOTCH1, NOTCH2, NOXA1, NOXO1, NPC1, NPRL3, NR3C2, NRXN1, NRXN2, NSD1, NSD3, NSUN2, NSUN7, NT5DC2, NTN5, NTNG1, NTRK3, NUAK2, NUDCD3, NUMA1, NUMB, NUP133, NUP153, NUP155, NUP188, NUP43, NUP98, NWD2, NYX, OBSCN, OCRL, OGT, OLFM2, OLFML1, OMA1, OMG, OR11H7, OR14J1, OR2AE1, OR2D3, OR2T2, OR4D2, OR52E2, OR52W1, OR5D18, OR7C1, OR8B3, OR9I1, OSBPL7, OSMR, OTOG, OTUD4, OTUD5, OVGP1, P2RX1, P2RY2, P3H4, PABPC1L, PADI1, PAFAH2, PALMD, PAOX, PAPOLG, PAPPA2, PARD3B, PARG, PARP1, PARP14, PARP2, PARP3, PARP4, PAWR, PAX3, PAX5, PAXIP1, PBDC1, PBX3, PC, PCDH15, PCDH18, PCDH9, PCED1A, PCF11, PCGF1, PCGF3, PCLO, PCNX1, PCNX4, PCOLCE, PCSK1, PCSK5, PCSK6, PDAP1, PDCD10, PDCD11, PDE10A, PDE1A, PDE3A, PDE4D, PDE6B, PDIK1L, PDLIM3, PECAM1, PENK, PEX26, PFKFB1, PFKFB3, PFKM, PFN2, PGM2, PHACTR4, PHB1, PHC2, PHC3, PHF1, PHF23, PHF8, PHKB, PHKG1, PHLPP2, PHRF1, PIAS1, PIAS3, PICALM, PIGO, PIGT, PIK3C3, PIKFYVE, PIP5K1A, PIR, PITPNM2, PKD1, PLA2G5, PLAA, PLAGL1, PLCZ1, PLD1, PLEKHA8, PLEKHM2, PLET1, PLK4, PLLP, PLPPR1, PLPPR2, PLTP, PLXNA1, PLXNA3, PLXNB1, PLXNB2, PML, PNLIP, PNLIPRP1, PNMA1, PNN, PNPLA5, POC1A, POF1B, POLA1, POLDIP2, POLL, POLN, POLQ, POLR1B, POLR1E, POLR2M, POP1, POU4F1, POU4F2, PPARG, PPAT, PPFIBP2, PPIL1, PPIP5K1, PPM1E, PPM1H, PPP1CB, PPP1R15A, PPP1R37, PPP2R2C, PPP4R4, PPP5C, PPRC1, PQBP1, PRDM2, PRELP, PREP, PREX2, PRG4, PRICKLE1, PRICKLE3, PRIMPOL, PRKCE, PRMT5, PRMT9, PRNP, PROX1, PRPF19, PRPF4, PRRC1, PRRG1, PRSS12, PRSS33, PRSS55, PSKH2, PSMC1, PSMD6, PSMD8, PTBP1, PTK7, PTP4A2, PTPRB, PTPRF, PTPRJ, PTPRK, PTPRN, PUM1, PXMP2, QRICH2, QSOX1, R3HDM2, RAB11FIP1, RAB14, RAB3C, RAB3D, RAB3GAP1, RAB3IL1, RAB7A, RABGAP1L, RAD51C, RAD52, RAF1, RALA, RALGAPB, RANBP10, RANBP2, RAPGEF3, RAPGEF5, RAPH1, RASA4B, RASAL2, RASGRF2, RBBP6, RBBP8NL, RBKS, RBL2, RBM14, RBM17, RBM19, RBM27, RBM28, RBM42, RCAN1, RCBTB2, RELN, REPS1, RERE, RFLNA, RFWD3, RGL1, RGS12, RGS13, RGS3, RHBDF1, RHBDL3, RHOH, RIBC1, RIMBP2, RIMKLA, RINL, RIT2, RMC1, RMDN2, RMND5B, RND3, RNF10, RNF14, RNF213, RNF44, ROBO1, ROBO2, RP1L1, RPAP2, RPL10A, RPL18A, RPP38, RPRD1B, RPRD2, RPS10, RPS3, RPS6KA1, RPS6KA2, RPS7, RRAGD, RRBP1, RREB1, RRP12, RSPH1, RSPO1, RTL9, RTN2, RTN3, RUBCN, RUFY1, RUMY1, RWDD2B, RYK, RYR2, RYR3, SACM1L, SAMD4A, SAMHD1, SAP130, SAPCD2, SASS6, SATB1, SAXO6, SCAF11, SCAMP5, SCGN, SCML4, SCN4A, SCN5A, SCN7A, SCNN1D, SCYL2, SEBOX, SEC61A1, SECISBP2L, SEH1L, SEL1L, SEMA3D, SEMA3F, SEMA3G, SEMA4A, SEMA5A, SEMA5B, SEPTIN11, SEPTIN2, SEPTIN8, SEPTIN9, SERINC4, SERPINB7, SERPINE2, SESTD1, SET, SETD1B, SETD3, SF1, SF3B2, SFMBT2, SFRP2, SFSWAP, SGSM1, SH2B1, SH3GLB2, SHC3, SHCBP1, SHISAL2A, SHROOM4, SHTN1, SI, SIK2, SIPA1, SIPA1L1, SIPA1L2, SIRAL2, SIX2, SLBP, SLC12A3, SLC12A9, SLC13A1, SLC17A1, SLC17A6, SLC22A12, SLC22A14, SLC22A2, SLC22A6, SLC25A16, SLC25A48, SLC26A5, SLC26A9, SLC27A1, SLC28A1, SLC29A1, SLC29A3, SLC35C1, SLC35G2, SLC38A11, SLC38A4, SLC39A10, SLC39A14, SLC39A8, SLC44A4, SLC4A1, SLC4A11, SLC4A7, SLC5A11, SLC5A3, SLC5A9, SLC6A17, SLC6A9, SLC75A1, SLC8B1, SLC9B1, SLC9B2, SLC9D1, SLCO3A1, SLF1, SLIT1, SLIT2, SLITRK5, SLX4, SMAD2, SMARCA2, SMG1, SMIM8, SMS, SMURF1, SMYD2, SMYD4, SNX2, SNX25, SNX9, SON, SORCS2, SORT1, SOWAHC, SOX10, SOX6, SP1, SPATA1, SPATA20, SPDEF, SPEN, SPINDOC, SPINT1, SPIRE1, SPOUT1, SPPL2A, SPTB, SREBF2, SRF, SRGAP3, SRPK1, SSUH2, SSX2IP, STAC, STAG1, STAG3, STAP1, STARD13, STARD8, STIL, STK32B, STRN3, STS, STXBP5, SUCNR1, SUGP1, SULT1B1, SUN1, SUPT20H, SVEP1, SYCP2L, SYNE1, SYNE2, SYNE4, SYNJ1, SYNJ2, SYNJ2BP, SYPL2, SYT13, SYT5, SZT2, TACC2, TADA3, TANC2, TAOK1, TASOR, TASOR2, TBC1D2B, TBC1D31, TBC1D5, TBR1, TBX19, TBX3, TCFL5, TCN2, TDRD7, TEC, TENM1, TENM4, TENT4A, TET1, TET2, TFEC, TFR2, TGFB1I1, TGM1, TGM5, THAP4, THBS1, THBS3, THSD7A, THSD7B, THUMPD3, TIAM1, TICRR, TLCD3B, TLN2, TLR1, TM4SF4, TMC4, TMC8, TMEM130, TMEM132D, TMEM150A, TMEM156, TMEM160, TMEM170A, TMEM176B, TMEM198, TMEM201, TMEM255B, TMEM39A, TMEM41A, TMPO, TMT1A, TMTC3, TMTC4, TMX3, TNC, TNFSF11, TNFSF12, TNIP1, TNKS2, TNNT1, TNRC6A, TOR1B, TOX, TP53BP1, TP53RK, TPR, TRANK1, TRDN, TREX1, TRIM13, TRIM21, TRIM34, TRIM37, TRIM41, TRIM47, TRIM68, TRIM8, TRIO, TRPC4, TRPM4, TRPM7, TRPV3, TSC2, TSC22D4, TSPAN32, TSPAN5, TSPOAP1, TTC21A, TTC23, TTC3, TTC7A, TTF1, TTI2, TTN, TTR, TUBA1C, TUBGCP3, TUFT1, TUT1, TXK, TXNDC2, U2AF1, UACA, UBA2, UBAC2, UBE4A, UBN2, UBOX5, UBR4, UBR5, UBXN2B, UBXN6, UBXN7, UGGT1, UHRF1, UMODL1, UNC13A, UNC45B, UNC5CL, UNC79, UNC80, UNK, USF3, USH2A, USP20, USP25, USP28, USP33, USP34, USP42, USP5, USP50, USP6NL, USP7, UTP14A, UTP18, UTRN, VAMP1, VARS1, VAV2, VCAM1, VCAN, VIL1, VPS13D, VPS50, VPS8, VSIG10L, VSNL1, VSTM4, VSX2, VTI1B, VWA2, VWCE, WAPL, WASF3, WBP11, WBP1L, WDR11, WDR17, WDR43, WDR49, WDR59, WDR75, WDR81, WDR87, WFDC11, WIPF2, WNK2, WNK3, WNK4, WWC2, WWOX, WWTR1, XBP1, XIRP2, XKR9, XPA, XPO1, XYLT2, YIPF5, YIPF6, YME1L1, YTHDF2, ZBTB10, ZBTB20, ZBTB40, ZC3H14, ZC3H18, ZC3HAV1, ZCWPW1, ZDBF2, ZDHHC18, ZFHX2, ZFP69B, ZFP91, ZFPM2, ZFR, ZFX, ZFYVE26, ZFYVE9, ZGRF1, ZHX2, ZKSCAN7, ZMAT4, ZMYM3, ZMYND8, ZNF114, ZNF133, ZNF18, ZNF19, ZNF248, ZNF287, ZNF316, ZNF317, ZNF34, ZNF35, ZNF395, ZNF425, ZNF461, ZNF501, ZNF502, ZNF521, ZNF541, ZNF554, ZNF592, ZNF609, ZNF70, ZNF793, ZNF875, ZP2, ZPR1, ZRANB3, ZSCAN2, ZSWIM6, ZUP1, ZYX, ZZEF1

Column: 12885_2024_13239_MOESM5_ESM.xlsx-Table_S4B-Unnamed_5
Genes (7): DQX1, DYNC1H1, GTF2IRD1, MARCHF2, SPI1, TCAIM, WNT4

Column: 12885_2024_13239_MOESM5_ESM.xlsx-Table_S5-List_of_genes_with_non-silent_variants_in_both_solid_and_comedo_subtypes
Genes (69): ACACA, ACTN3, ADGRL3, ANKHD1, ANKRD17, APOB, BAG6, CAMSAP2, CEP97, CHD8, CHN2, CNTNAP2, CSPG5, DCBLD2, DEPDC5, DHX8, DICER1, DMD, DNAH17, DNMBP, DNMT3A, DSC3, DTHD1, FBLN1, FRMD8, FRY, FUS, GARRE1, GATAD2A, HCFC1R1, HMCN2, IKBKB, KBTBD12, KCNB2, LIG1, LRRC71, LRTM3, LYST, MDN1, MTIF2, MYO19, MYOF, NBEAL1, NEO1, NLRP8, NOTCH2, NSD3, NUP98, PAXIP1, PDCD11, PDE6B, PHC3, PUM1, RBL2, SCAMP5, SCN4A, SEPTIN2, SLC22A2, SUPT20H, SYNE2, THSD7A, TMEM156, TNFSF11, TNRC6A, TTN, UBR4, UNC80, VPS13D, XIRP2
